Gene lists read by software from the paper's tables and supplementary files (Rummagene). Names were converted to human gene symbols, whatever the organism studied; row order is not kept.

Genes (99): PPP1R14B RBP1 STC2 SYT12 MDFI FN1 CKB CYB5R2 TRPV4 ITGA11 ADAMTS14 SULF2 P4HA2 SPHK1 COL12A1 PCSK9 SHISA2 NAT14 LRRC49 ACTN1 PRSS23 FERMT2 TUBB3 SIX2 MICAL2 TGFB1I1 FRAS1 ARHGAP29 SAMD5 HES6 ARRDC4 PPP1R14C CIAO2B EFEMP1 RAB34 SH3GL3 TBX2 MFSD2A PDLIM4 RASD2 MAP6D1 HTRA1 KCTD11 COL5A1 HSPA12A ZNF365 CREG2 CCK NID1 NAV1 PDGFC EFNA1 INHBB CDK6 EDNRB NRG1 HOXA10 WNT5A VAX2 EIF3I AFAP1L1 FOXC2 DSTN LGR5 DKK3 KLC3 OLFML2A TPM2 FSTL1 FHL2 MARVELD1 SIM2 KLC1 KIF26A MED31 KLF15 TDRD10 POMC CD8A GPR176 RHOD SORBS3 KCNH3 MAP1B GJB3 IGFBP3 DZIP1L PTGFRN CHL1 SCUBE3 IFFO1 SERINC2 TCF7L1 CILP2 LAYN GRB10 BTBD3 PHLDA2 B4GALT2
Column: mmc1.xlsx-S10_METH_EXP-Unnamed_1
Caption: Supplementary Tables S1–S15

Paper: PMC6658934
